Paper: PMC8586142
Gene lists read by software from the paper's tables and supplementary files (Rummagene). Names were converted to human gene symbols, whatever the organism studied; row order is not kept.

Column: 41467_2021_26764_MOESM6_ESM.xlsx-Supplementary_Data_2-Differentially_expreesed_genes_in_2D_dominant_3D_dominant_and_Combine_clusters
Caption: the detection of the mutual nearest neighbors (MNNs), a total of 4648 monolayer cells (**2**)  Supplementary Data 2
Genes (1101): HPGD, LRRFIP1, CSRP1, H1-0, APCDD1, MAP4K4, PERP, RPS28, KCNJ15, CCL28, RELN, YWHAZ, PTAFR, GADD45B, RNF11, IGF2, TAPBP, NR0B2, UBE2E3, VTCN1, SLC35A4, SULT1E1, YWHAE, ATP13A3, S100A10, MYL9, MYH14, STK38L, CD99, ECI2, DCBLD2, CEP57, FOSL2, RPS23, CD74, F3, DEGS2, ELF3, NEXN, ARF6, RPS15, CNTNAP2, TUBB4B, PDZK1, HSP90AB1, SLC7A1, TNFRSF21, RARRES2, PHGDH, PIEZO1, RPL17, LARP4B, CTSE, SRSF3, APOB, CHST15, ARPC1A, RAB1A, VTN, TSPAN8, SLC6A14, ITGA3, KLF6, CYBA, DSEL, GALNT2, ATP6V0B, ID1, ERRFI1, RPS19, RPL11, STAP2, WDR1, FUT4, SAT2, NPY1R, PDLIM1, MAPKAPK2, ZNF706, MGLL, CDK2AP1, CDR2L, CAP1, MMP15, KIAA0930, TNFRSF10B, CLDN6, SDC1, PRSS2, F2RL1, HLA-DRB1, HDGF, NDUFB11, TM4SF1, AGPAT1, DBN1, MDH2, PHLDA2, CFB, DSTN, TIMP1, SLC35E1, LAPTM4A, RPLP1, NASP, ITIH2, A4GNT, DCDC2, FAM133B, ZBTB38, MCL1, RAMP1, RPL12, DUSP3, SNX10, MACC1, BCL2L1, FBLIM1, FAU, H1-4, HEXB, UQCR11, HYI, RPS29, ECE1, KLF10, SHROOM2, MFGE8, TFF1, RPL23, TGFBI, CAPNS1, CFI, MGMT, OLFM2, TMPO, UQCRFS1, TMEM132A, CTNNB1, CTNNA1, ACTN1, RAB1B, CP, SH3GLB1, NACA, PALLD, MYO1B, CALR, RPSA, IL18, CXCL8, TANC2, DUSP4, GNAI2, MT-ND1, TMEM245, AIDA, IGF2R, FRMD6, HLA-B, ZYX, ST8SIA3, B2M, SELENOW, FSTL3, ONECUT1, PTPN11, DAAM1, LGALS4, FCGRT, LMO4, A2M, PFN1, CAPN6, QSOX1, CDK2AP2, DAB2IP, CAMK2N1, ERO1A, FBL, SRSF7, TMBIM1, NDRG1, BMP1, EIF3M, SPATS2L, KPNB1, HEBP1, ACSM3, CDH1, CTSC, MSN, HMGB1, COL9A3, JUP, TSPAN12, PLEC, PKM, RUNX1, LRRC75A, MET, ALB, DTNA, DGCR2, TMEM51, SLC2A6, LDHB, PACS1, TAF1D, RHOC, RNF7, RASSF4, FAM222B, ATP5MC3, FSCN1, JPT2, YWHAG, CX3CL1, RPS6KA2, NFKBIZ, PRKACB, MYL12A, CLDN2, RAB10, KIAA1191, AGR3, WNK1, STX12, PPP1R12B, ARHGEF12, TUBA1A, AGRN, ORM1, CDKN1A, RBMS1, TFDP2, DLGAP4, PHLDB2, RSU1, MIDN, RPL27A, FSTL1, IMPDH2, RPL36, ARHGAP5, PHLDA1, IER2, TIPARP, KRT80, KTN1, SERPINA5, POLR2L, LAMP1, P4HB, KIF3B, SLC37A1, PIGR, RND3, TOB1, B4GALT1, AREG, ANKLE2, ITGA2, COTL1, LASP1, MACF1, YWHAB, FNDC3B, DEK, HLA-A, TOMM20, ENAH, TUBB3, IFI30, SGPP2, BSG, RPL36A, PHLDA3, BTG2, NOTCH3, GJA1, RPS17, RDX, FZD5, CLTB, TBC1D1, STK24, AAK1, WIPF2, LYZ, ACAA2, NDUFV2, CCDC6, NUCLEOLIN, FLRT3, SDC4, MT2A, CDKN2A, EEF1A1, SGMS2, GC, CD24, DUOX2, CD9, RPS20, S100A11, JPT1, TGM2, COX7B, WFDC2, AKR1C3, HIPK2, SERPING1, SLC4A7, ATP2B4, ANKRD1, TACSTD2, ORAI2, CXCL3, KRT17, FGFR2, RPL30, STK40, ITGAV, TPM3, NT5DC2, MAN1A2, SRSF5, SH3BGRL3, PPARG, PALM2AKAP2, EI24, LCN2, RPL18A, SLC16A3, CD151, NUAK1, MPC2, ATF3, SACS, ANXA4, SLC39A6, RNF145, FASN, H1-10, SAT1, CDH2, ASRGL1, AP2B1, TMEM97, STMP1, CXCL6, TGFBR1, CCDC198, RALYL, KHDRBS3, CCND2, COX8A, RPS12, TAGLN, RPS11, EPAS1, PTGES3, RPL24, PARD6B, RIPK4, KRT15, AGT, PSAP, HDLBP, CCL15, ARL4C, GSTA1, CTSB, SPINT1, SVIL, TAOK1, MMP7, ANGPTL1, RPL7, AK3, PGAM1, CLDN7, TMEM176B, SEPTIN9, PRAG1, FTL, PLP2, PAH, CAPZB, JUND, TNFRSF12A, TRIOBP, CCL20, AQP1, CREB5, ARHGDIA, IMPA2, RPL9, PLCG2, PTP4A2, MT1F, DZIP1L, EPHB4, PLCL2, COX7A2, CHCHD10, CTDSPL, FNBP1L, SLC25A23, EBPL, ODC1, CLTRN, UBE2Z, PRDX1, PDGFB, CTSH, RPS4X, LITAF, RPL5, UBASH3B, NNMT, UGT2A3, HSPA8, ATP6V1F, MT-CO2, RPS27, TBL1X, GLIPR2, RPL19, LTB, EMC10, ARPC4, LAMB1, TMEM265, ELOVL5, CD276, PARD3, CFTR, ABRACL, FBXO2, RPS8, SKIL, NCMAP, MICAL3, ITGB1, DLK1, KDM4B, AMN, C3, PON2, S100A6, TNFRSF19, CS, TRIO, NPW, RHOQ, PLAUR, KRT7, MT-ND2, MMP24OS, GPC1, TUBB2B, TMEM238, SURF4, APOE, EMP3, VMP1, TESC, GNAS, RPS27L, SRD5A3, RPL13, LSS, TP53INP2, UBA1, CNN2, SYNE2, SLC17A4, PDZD8, BCL3, PTTG1IP, IRGQ, LAMC2, MYO1E, CAB39, BCAR1, FKBP1A, EHF, ITGB5, DBNDD1, AGPAT3, ARID1A, NUCKS1, ARF3, MIMS2, RAB8B, CFL1, ATP5F1C, FGD6, NDUFA13, GNG5, UBA52, RPS5, ATP5F1B, ADAMTS9, ATP1A1, FOSB, GSTM4, CDV3, SERINC3, MLXIP, RPL35A, CALD1, HNRNPUL1, TUBB2A, COL27A1, LBH, DAZAP2, CMTM4, EFCAB14, SOD2, FURIN, RBPJ, SERINC1, CSDE1, IL32, KIAA1671, LIMA1, RPS3, SLC4A4, IFITM2, JAK1, OSMR, KRT23, RPL7A, GCHFR, XBP1, BMPR2, PTGR1, DPP7, ACTB, HOOK3, DSE, LAMP2, CLINT1, RAB32, ARPC5, CROT, RPL32, OCIAD2, C12orf57, PKIB, HSPG2, TM4SF4, BAIAP2L1, ADA2, CCN2, ENO1, HNRNPA1, CDK16, RPL8, UGT2B15, AMBP, MEX3A, ITGB8, SPINK1, BIK, ST14, DSG2, LIPH, SELENOM, SLFN5, DAPP1, CAPN2, MAP1B, GABRB3, NCEH1, RAB11FIP1, MUC3A, UBD, SZRD1, SERPINA3, ICAM1, TMEM87B, AIG1, TMEM98, CLIC6, CAPN1, CD63, FAM89B, BEX1, SPRING1, RRAS, CKB, ARPP19, F11R, TRIM16, PPP1R14B, HOMER2, CCNI, VEGFB, PLXNB1, ZFP36L1, RPS16, IQGAP2, DUOXA2, RPL31, DAG1, SPP1, FOS, CCND1, EXTL3, CLU, SCGN, IFITM3, CCDC50, RPN2, TSPAN14, ID3, SRPX2, FADS2, NOP53, ANXA3, SRRM1, DST, CCL21, MKNK2, CSNK1E, MORC4, RAB5B, CYCS, KLF3, BLOC1S1, GLS, RPL10, ATL3, CEBPB, STS, MT1X, TNFAIP1, SCD, RPL35, RPLP2, RPS7, FGFR3, GNB1, NCAM1, RPS21, KIAA1217, MUC20, CDKN2B, LIMS1, KIF1C, SMAD5, MAP7D1, AKAP12, C19orf33, ITPRIPL2, PLXDC2, PTHLH, PGAP6, RPS27A, SERINC2, RPL13A, VCAN, FLRT2, VAT1, HSP90B1, BLVRB, GATM, TMSB4X, FOXQ1, WSB2, PLS3, CXCL2, RETREG1, PPP1R15A, ZFAND3, S100A16, CCDC9B, ACTR2, CMTM3, RAI14, RPS13, TRAM1, RPS3A, INSR, SDC3, ETNK1, IGFBP3, MPZL1, BASP1, BMP2, UBE2H, EPPK1, SELENOH, ARSD, PTBP3, NAMPT, NAV1, VIL1, FNDC4, PNISR, TES, JUNB, TNFAIP2, LDOC1, PNN, BOK, MRS2, IFNAR2, CDC42EP5, FBP1, RPL23A, GNB2, RPL37A, SLC38A1, PDLIM7, HSD17B2, RPS15A, ZFP36, TMA7, SH3YL1, SAA2, MT-ATP8, DAP, IER3, GAMT, LRRC8A, SOX4, SERPINA1, DYNLT3, PLPP2, PTPRF, CCL2, EEF1D, MDH1, SELENOK, CCNL1, TNFSF15, CAPS, TMT1A, LMO7, CRK, CITED4, C12orf75, MYL12B, PLIN2, GSTO1, COX6A1, DDA1, SNRPD2, FEZ1, IGFBP2, SH3KBP1, DDR1, FAM177A1, FABP1, RPL37, PAFAH1B2, OCLN, MYOF, MECOM, ATP5F1A, CD59, TRIB1, RACK1, ZBTB20, TAX1BP3, PTPA, SMAD3, BACE2, GANAB, CSPP1, IRF1, TMOD3, ETS1, VIM, ROBO1, ZG16B, TMSB10, LGALS2, PSD3, NICOL1, CXCL5, MYO10, PLXNB2, TOMM7, SERPINA6, DUSP1, HNRNPD, NPM1, NES, ACLY, H2AJ, TPM4, MZT2B, CELF1, SERF2, CXCL16, MICAL2, RPL6, TLE5, MT-ND3, ST3GAL1, YWHAQ, SYNGR2, CDH6, SYNPO, RPS14, GNS, N4BP2L2, PFDN5, CTXN1, FAM3D, TMEM123, ARL6IP5, AGR2, MYH9, RPL29, SH3PXD2B, NFKBIA, ATP6V1G1, VEGFA, ALPK3, CSGALNACT1, PITPNM1, PACSIN2, NCF2, ASXL1, ATP2A2, IGSF3, UBE2I, RTN4, SERPINH1, LEAP2, LRP10, ATP6V0C, EEIG1, BTG1, CDC50A, CD44, PFKFB3, ASPH, FAM107B, SREBF2, MGAT4B, PTMS, ERGIC1, DSC2, MINDY2, MYO1C, FXYD3, GAS6, KRT18, EIF3E, PRSS1, ACTN4, LAMB3, SEZ6L2, CMIP, TFF2, SOX9, MPST, KPNA6, BRI3, MT-ND4, WASF2, TMEM181, PICALM, IGFBP7, HSPB1, KIF3C, NFE2L1, MAST4, HIF1A, VCL, NDUFA1, RPL34, OAT, LAMC1, TTYH1, OST4, STAT1, COX17, ACTG1, PRRC2A, RPLP0, ARPC1B, FN1, PTGFRN, CLMN, ANXA13, CLDN18, PPP1CB, PLBD2, CALU, HNRNPDL, ARSL, TDG, APCS, SMIM24, THBS1, SPINT2, ANKRD11, TRIM8, KRT19, CMBL, EEF1B2, ARPC2, ADAM9, CALML4, TXNDC17, GPRC5A, PRSS23, CLIC4, RPS2, RPL28, DIAPH1, PMEPA1, PGM2L1, TTYH3, TFF3, KRT6B, PLEKHB2, TNFSF10, FLNA, LCP1, INHBA, OLFM4, DPYSL3, RPL18, PLAU, OGDH, MLLT11, MMP14, ROCK1, PXDN, SYNGR1, NPC1L1, ITGA6, MYO1D, DNAJB6, FLNB, FRAS1, TGFB2, TRAF4, SMS, COL18A1, TUBGCP3, UGCG, PAWR, IDS, CD47, CDC42BPA, IER5L, C2orf72, NENF, MGST1, MYL6, HMGN2, CLDN10, GPX4, CSTB, NFIA, PLSCR1, MAPK6, AKT1, RPL3, DSP, SLC38A10, CKAP4, ADGRG1, EEF1G, YBX1, TNIP1, JAG1, EPB41L4A, EMID1, CFH, DEFB1, PPIB, RPL22, ADH1C, RPS18, AZIN1, TIMP2, HSPA5, SFRP5, SLC12A2, CMTM6, SPTBN1, EIF3G, ZNF704, KLF5, ABR, GULP1, TPM1, CYB5R3, STT3B, RPL26, HABP2, ETV6, INAVA, WWC1, LPP, PVR, CIRBP, H3-3B, CTSD, SHISA5, RPL39, KLHL5, CTTN, DNAJC10, ACTR3, ZMAT3, GNG12, RPS24, SEC61A1, SYT13, ANKRD12, GAPDH, RNASEH2C, H1-2, EIF3F, JUN, GSN, RPL15, MMP24, TTR, RPL10A, MRPL33, PDLIM5, CLDN1, EIF4G2, SACK1H, NAP1L1, RPL14, ARGLU1, BTF3, MDM2, ONECUT2, RTL8C, SAA1, FXYD2, ABHD2, ZFP36L2, NSA2, DHCR24, EIF3L, UBC, HIVEP2, ID2, TPT1, TXNIP, PROM1, RPS25, CA2, RPS6, ITGB6, EGR1, B4GALT5, IFI6, NRTN, CFLAR, REEP3, MT1E, LAMA5, SOX11, ANXA6, USP22, RPL41, CBX4, BMERB1, PRDX6, EPB41L2, ATP5F1E, TAGLN2, C6orf62, CHST9, SLCO3A1, TGFB1I1, TCEA3, LSR, VAV3, RPS9, WIPI1, MT-ATP6, PRKAR1A, HNRNPU, GAS2L3, ATF4, CHP1, RPL21, MT-ND4L, CASK, MYO5B, IGBP1, CDKN1C

Column: 41467_2021_26764_MOESM6_ESM.xlsx-Supplementary_Data_2-Unnamed_7
Caption: the detection of the mutual nearest neighbors (MNNs), a total of 4648 monolayer cells (**2**)  Supplementary Data 2
Genes (1099): SDC1, FBLIM1, SELENOM, HNRNPD, EEF1G, ATP5F1C, FTL, MACF1, DUSP4, ANKRD1, PDLIM1, LBH, HABP2, TAGLN, RRAS, PRDX6, MYL6, NCMAP, YBX1, LAMC1, YWHAG, DGCR2, RPS9, MYH14, TRAM1, TAX1BP3, DLGAP4, LDOC1, LSR, DEK, PPIB, RBPJ, TOMM20, RPL10A, ATF4, DPP7, RPL24, PRSS2, MRS2, ODC1, VEGFB, ANXA13, TUBA1A, DLK1, LAMP1, SLC38A1, AGR2, LIPH, RPS24, FLNA, COX7A2, NAMPT, IFI6, GSTM4, PTBP3, FRMD6, ATP5F1A, INHBA, SZRD1, CAPZB, LGALS4, RPL28, LAMC2, SERINC2, INAVA, IRF1, HOMER2, TSPAN8, LEAP2, CD9, DTNA, B2M, CDKN2A, LGALS2, MZT2B, COX8A, SHISA5, TP53INP2, PRDX1, ROCK1, ATP5MC3, SLC35E1, RPS6, CSRP1, DPYSL3, AGPAT1, CD47, F11R, ATP5F1B, MMP24, JPT1, NT5DC2, FZD5, APCS, MT-ND2, LAMP2, BEX1, KRT7, FLRT3, SELENOW, RPS18, PDGFB, ST14, AREG, ASPH, COX7B, CD44, HOOK3, RTN4, IQGAP2, SERPING1, PARD3, TNFRSF21, DBNDD1, CCL20, MAPKAPK2, KRT18, CCDC9B, NUCLEOLIN, VTN, CD151, DEFB1, CALU, DSTN, HLA-B, MACC1, TRIM16, GADD45B, SYT13, TMT1A, PFN1, ACTN4, CCL28, BMERB1, TGFB2, CLDN10, TUBB3, TNFSF15, CDC42EP5, PDLIM7, SEC61A1, EIF3F, CDV3, EHF, DSG2, RPL29, APCDD1, DHCR24, KDM4B, RND3, ABR, CCDC50, LTB, BMP1, ID2, CYBA, BLVRB, H1-0, SYNGR2, S100A11, STK40, ZFAND3, ANXA3, TMEM51, ANXA6, CTSD, RAB1A, LRRC8A, CKAP4, GNAS, LMO4, C12orf75, ITIH2, TXNDC17, HPGD, FAM89B, RPL8, RTL8C, AGPAT3, EBPL, HNRNPA1, BSG, CDKN1C, RPS27L, YWHAB, PTPA, ACAA2, NOP53, RPL13, SERPINA5, TPM3, WSB2, KRT17, BRI3, RPL10, VCAN, CREB5, HYI, PNN, ST3GAL1, RPN2, STAT1, ERO1A, ALPK3, COX6A1, CEP57, RPL23A, PKM, TM4SF1, BOK, PHLDA3, LASP1, RPL31, RPL36, WWC1, FSTL3, ACTB, ITGB8, YWHAZ, RALYL, LCP1, JUND, NRTN, PPP1R15A, NDUFB11, CD63, TUBB2A, GPC1, ACTR2, PERP, PHGDH, RPL7, GCHFR, MYL9, EPHB4, PROM1, IGFBP3, OAT, FNDC4, RPL18, PXDN, AAK1, FCGRT, CITED4, RPS12, RNF145, PLXDC2, AKAP12, CLIC4, TMSB4X, RHOQ, RPS15, RDX, TGFB1I1, IL32, SDC4, AGT, CYB5R3, RELN, RAB11FIP1, CRK, FBP1, SEZ6L2, TNFAIP2, STAP2, GABRB3, SPATS2L, ARPC2, GAS2L3, EPB41L4A, CMTM4, PLAUR, ARPC4, SH3BGRL3, TAGLN2, PLIN2, ELOVL5, UBD, ARF3, PLEKHB2, CLMN, KIF1C, ATP6V1G1, MAN1A2, CLDN2, MIDN, PTTG1IP, TMEM97, IRGQ, XBP1, H1-10, ATP6V0C, IGSF3, FBL, SERINC1, CDH6, CCDC6, CDC50A, TTYH3, NFIA, TGFBI, RPS20, ABHD2, MET, CXCL3, WFDC2, CFL1, KPNB1, NACA, TACSTD2, GLIPR2, VTCN1, PTPN11, MAP4K4, SH3PXD2B, SERPINH1, SYNGR1, SAT2, MORC4, ECE1, ARPC5, HLA-DRB1, CLU, OST4, RPS28, ARL6IP5, GNS, TFF1, FAM3D, RNASEH2C, MEX3A, TMEM238, HMGB1, OLFM4, TAPBP, SULT1E1, RPL32, ATL3, LRRFIP1, RPS15A, MMP7, UBC, MT-ND4L, MAPK6, STK24, RPL30, TMEM87B, NPC1L1, NAP1L1, RPL26, VMP1, PTMS, NASP, NFKBIZ, RPLP1, CCDC198, GSTA1, HDLBP, CHP1, NCEH1, COTL1, SRD5A3, TMEM265, RNF7, RPL21, EIF3L, GPRC5A, TMEM123, H2AJ, HIF1A, MECOM, CFLAR, SERPINA6, REEP3, RPL5, VAV3, AKR1C3, ID1, CTNNB1, HSPA5, TNIP1, RPL19, CTDSPL, PLPP2, TES, FNBP1L, TAOK1, TNFRSF10B, CLTRN, CDC42BPA, RAB32, PICALM, GAS6, CNTNAP2, RACK1, DAP, SERPINA1, PPP1CB, TPM1, EXTL3, ADA2, RARRES2, CLDN1, CTXN1, PLP2, CD276, EMC10, SRRM1, AIDA, DSP, RPL14, RUNX1, MAST4, ADAM9, FAM177A1, PARD6B, FOXQ1, CDKN2B, ST8SIA3, SNX10, IFITM3, LAMA5, CSDE1, MYH9, RPL41, AMN, MYL12B, TPT1, ATP5F1E, RPL13A, CFTR, CALR, KHDRBS3, DSC2, MUC3A, RPS17, IER5L, COX17, SOX4, RPLP0, SLC17A4, ARPC1A, CD99, SNRPD2, ITGB5, PTGFRN, TESC, RPS16, CSPP1, NICOL1, RPL3, CDH1, KIAA1191, PFDN5, PPARG, VIM, HSPG2, DST, CROT, LSS, CNN2, ZYX, GNG5, ROBO1, TXNIP, C2orf72, EEIG1, MLLT11, TMEM245, EIF3M, KLHL5, ITGA6, KLF10, KRT80, TRIO, BIK, ARGLU1, KIAA1217, LYZ, DUSP3, LARP4B, MRPL33, RPS2, TMBIM1, TIMP1, SLC37A1, NEXN, FABP1, RPL11, C12orf57, LIMA1, NDUFA1, STK38L, RPS3, PLBD2, HSP90AB1, ALB, PACS1, DCBLD2, ARSD, CXCL6, TUBGCP3, CAPN2, UBE2Z, ERRFI1, SLC16A3, IGF2R, IDS, IMPDH2, USP22, CLDN6, DBN1, CTSC, YWHAE, FAM222B, KLF6, GNB1, OCLN, KLF5, ZNF706, JUP, COL18A1, CCL2, CCND2, UBE2I, MYO1D, MMP14, PAFAH1B2, TNFAIP1, TTYH1, IGBP1, NR0B2, CAPN1, CD59, ORAI2, CTSE, RPL22, HEXB, FUT4, BCAR1, EMP3, WIPI1, DUOXA2, ETV6, ZFP36, DNAJC10, SLCO3A1, VIL1, NENF, RPS29, MT-ATP6, MT1E, RPS7, CKB, MKNK2, ACLY, TSPAN14, FSTL1, ATP6V0B, TGFBR1, RPS3A, KRT15, AMBP, ZNF704, PLXNB1, UBA52, BMPR2, IL18, NOTCH3, DUOX2, MGMT, TMEM181, MSN, FGFR3, RPL27A, MPZL1, NCAM1, CMIP, EEF1B2, CAPN6, PFKFB3, PLCG2, A2M, RPL34, H3-3B, TMPO, IFITM2, HSD17B2, EEF1D, COL9A3, S100A16, HSPB1, TUBB4B, RPL37, SELENOK, HIPK2, RPL23, CHCHD10, KIF3C, TAF1D, PGAM1, CA2, ARPC1B, IER3, SPTBN1, P4HB, SHROOM2, KRT23, APOE, TDG, SRSF3, HIVEP2, CAPS, IGFBP2, OLFM2, SLC4A4, FRAS1, OSMR, BTF3, MYO10, UGT2A3, TRIB1, MYO1C, DUSP1, PPP1R14B, PALLD, NFE2L1, CDR2L, RPS8, JUN, ANGPTL1, FGFR2, FN1, B4GALT5, GLS, PTGES3, NDUFA13, KCNJ15, ANXA4, ZBTB20, SPP1, VCL, SGMS2, ID3, ENAH, MYO5B, RPS13, GANAB, IGF2, STS, PGAP6, TCEA3, SURF4, SMS, CASK, FADS2, MDH1, DAPP1, GNAI2, LAPTM4A, HNRNPU, DAG1, MPST, CCNI, SLC6A14, MT2A, PIEZO1, ITGA2, EFCAB14, CDH2, VEGFA, PALM2AKAP2, SACK1H, F3, C6orf62, CMBL, RPS27A, ARF6, NDRG1, SOX11, RPL37A, PDLIM5, TNFRSF19, ADAMTS9, JAK1, MAP1B, ATP6V1F, RASSF4, EIF3E, SLC2A6, GAPDH, TANC2, SPINK1, HNRNPUL1, RHOC, SERF2, H1-4, CTSH, AGRN, NAV1, BASP1, BMP2, CDK2AP2, HSP90B1, CS, SDC3, ETS1, SH3GLB1, NUCKS1, DZIP1L, MPC2, SGPP2, TFF2, TM4SF4, WIPF2, CEBPB, HEBP1, WASF2, AQP1, SMAD5, SAA1, KLF3, ABRACL, PPP1R12B, PRAG1, SPINT2, ACTR3, UBA1, ACTG1, SLC7A1, DIAPH1, LIMS1, RPL7A, JPT2, SKIL, SLC12A2, SPRING1, CMTM6, RPL17, CCNL1, ATP13A3, ATP2A2, SH3KBP1, CXCL16, TMEM98, SLFN5, RPLP2, CLDN18, TIPARP, HLA-A, CMTM3, TOMM7, CLDN7, MT-ND1, MINDY2, QSOX1, BACE2, GC, CHST15, KRT19, MYO1E, TFDP2, MT1F, MYOF, RNF11, DEGS2, LDHB, TSPAN12, CAP1, CFH, PAH, BLOC1S1, UQCRFS1, CLIC6, C19orf33, MMP24OS, PKIB, BCL2L1, ADGRG1, PRSS1, AIG1, UBE2E3, PTAFR, BAIAP2L1, SEPTIN9, RAB1B, C3, CLTB, CYCS, GPX4, IFI30, S100A10, SAA2, LCN2, MT-ND3, FLNB, HSPA8, OGDH, RPS21, TMA7, STX12, MGST1, ASRGL1, NUAK1, HMGN2, CD24, PAWR, MFGE8, ASXL1, ELF3, SCD, SVIL, CCN2, PTHLH, CDKN1A, CDK16, LPP, H1-2, CX3CL1, RPS14, SERINC3, PIGR, RPS11, ATF3, TBL1X, TTR, A4GNT, TGM2, GJA1, LRRC75A, ZG16B, SFRP5, CCL15, TNFRSF12A, LAMB3, AK3, THBS1, SLC35A4, TRIM8, COL27A1, PON2, NES, PTGR1, PLS3, EPAS1, CHST9, PITPNM1, TMEM132A, DAZAP2, MGLL, PACSIN2, RPL35, CFI, SLC39A6, CXCL5, RPL39, SPINT1, RPL6, KIAA1671, HNRNPDL, GSTO1, LAMB1, RPL15, MT-ATP8, IMPA2, DSEL, SAT1, EIF3G, SMIM24, SRSF7, PGM2L1, ITGAV, WNK1, MICAL2, TMOD3, RETREG1, GALNT2, FAU, GSN, PLEC, ZBTB38, OCIAD2, NCF2, CIRBP, MDH2, SRSF5, PVR, KIF3B, CXCL8, JAG1, NPW, FOSB, FAM133B, KRT6B, CAMK2N1, PTP4A2, BCL3, SREBF2, MT-ND4, MT-CO2, RPS25, RPL18A, BTG2, ACSM3, FURIN, LMO7, CBX4, ZFP36L1, KTN1, PTPRF, BTG1, SOD2, PHLDA2, PRSS23, EIF4G2, RAMP1, ZFP36L2, PLAU, IFNAR2, CXCL2, INSR, SACS, CFB, KIAA0930, SMAD3, UBASH3B, SLC4A7, ATP1A1, CTNNA1, ATP2B4, FGD6, PHLDA1, DAB2IP, RAB5B, FOS, NSA2, ARHGAP5, RPS23, CALD1, JUNB, ITPRIPL2, SLC38A10, SERPINA3, PLXNB2, TRIOBP, IGFBP7, NPY1R, ZMAT3, RPS6KA2, UGCG, CCND1, POLR2L, ITGB1, GULP1, GAMT, MYO1B, TMEM176B, MT1X, EGR1, TRAF4, MYL12A, PRKAR1A, RAB10, ACTN1, TMSB10, F2RL1, CELF1, RPL12, KPNA6, SH3YL1, EMID1, ORM1, CTTN, DDA1, ADH1C, ARHGEF12, TLE5, RAI14, TFF3, ECI2, TBC1D1, ARL4C, FASN, CALML4, TPM4, RPS19, RPSA, TNFSF10, SYNPO, RPS27, PMEPA1, CSTB, FSCN1, NNMT, CDK2AP1, SYNE2, PDZD8, ANKRD11, LITAF, CP, FOSL2, GATM, ICAM1, DCDC2, CLINT1, NPM1, CD74, RIPK4, RSU1, DDR1, EPB41L2, MICAL3, ONECUT1, APOB, AZIN1, FBXO2, ENO1, SCGN, CAPNS1, LRP10, ARSL, PSD3, PHLDB2, FKBP1A, MDM2, NDUFV2, RPS5, EPPK1, RPL36A, RPS4X, B4GALT1, SELENOH, TIMP2, VAT1, AP2B1, UBE2H, CSGALNACT1, PNISR, DAAM1, PLCL2, ANKLE2, CSNK1E, TOB1, MMP15, AKT1, FLRT2, ETNK1, WDR1, FEZ1, ITGA3, MIMS2, DNAJB6, CAB39, S100A6, PSAP, MLXIP, ITGB6, FAM107B, CTSB, EI24, RBMS1, UGT2B15, SOX9, FXYD2, UQCR11, MUC20, NFKBIA, MGAT4B, YWHAQ, FNDC3B, ARID1A, RPL9, PRKACB, GNB2, STMP1, IER2, ONECUT2, TUBB2B, AGR3, PLSCR1, EEF1A1, MAP7D1, SRPX2, DYNLT3, STT3B, PRRC2A, N4BP2L2, RAB8B, RPL35A, FXYD3, GNG12, SLC25A23, ERGIC1, ARHGDIA, MCL1, HDGF, PDZK1, ARPP19, DSE
